Source: Rummagene, which extracts columns of genes from supplementary tables. Genes are given as human symbols even where the study used another organism, and not in the table's order.

Genes (6): DDX3Y, KDM5D, UTY, RPS4Y1, USP9Y, TMSB4Y
Column: v1.xml-Table_I-Gene

Genes (32): BCAT2, LAMA1, SLC1A5, SWAP70, NUP133, RESF1, GEMIN4, SSR1, ARHGAP45, APOBEC3B, HMHB1, PRCP, CD19, P2RX5, PUM3, LY75, SP110, HEATR1, CENPM, ZNF544, ERAP1, UGT2B17, MYO1G, ERBB2, BCL2A1, WNK1, ARHGDIB, PDCD11, TRIP10, SON, EBI3, HMSD
Column: v1.xml-Table_II-Gene

Genes (6): KDM5D, ARHGAP45, PUM3, DDX3Y, RPS4Y1, BCL2A1
Column: v1.xml-Table_III-Gene

Paper: PMC4048750
